Paper: PMC4185017
Gene lists read by software from the paper's tables and supplementary files (Rummagene). Names were converted to human gene symbols, whatever the organism studied; row order is not kept.

Column: v1.xml-Table_1-Gene
Genes (20): ADAM33, ADIPOQ, CCL5, CCR7, CDKN2B, CSF1, IL12A, IL23R, IL4, INS, IRF5, MIF, MS4A1, PTGS1, PTPN22, RETN, SELE, TNFRSF11B, TNFSF4, VCAM1
